Source: Rummagene, which extracts columns of genes from supplementary tables. Genes are given as human symbols even where the study used another organism, and not in the table's order.

Genes (27): CPS1, CYP7B1, MTTP, SLC7A5, CYP27A1, PTPN6, SLC7A1, CPT1A, CYP7A1, RPS6KB1, ACACA, SLC7A7, SLC51B, SLC1A1, CYP8B1, SIRT5, SLC6A19, VLDLR, ACOX1, NR1H4, SLC15A1, APOB, FASN, SIRT4, FGF19, EIF4EBP1, FABP4
Column: mmc1.docx-0-Gene

Paper: PMC11782899
